Paper: PMC9530232
Gene lists read by software from the paper's tables and supplementary files (Rummagene). Names were converted to human gene symbols, whatever the organism studied; row order is not kept.

Column: 41467_2022_33331_MOESM4_ESM.xlsx-Fig3e-cytokine
Genes (5): IFNA1, IL13, IL17A, IL22, TNF

Column: 41467_2022_33331_MOESM4_ESM.xlsx-Fig3e-gene
Genes (10): CCL24, CCL26, CXCL1, CXCL10, CXCL2, CXCL3, CXCL5, CXCL6, CXCL8, CXCL9

Column: 41467_2022_33331_MOESM4_ESM.xlsx-Fig3f-gene; 41467_2022_33331_MOESM4_ESM.xlsx-Fig4b-Unnamed_0
Genes (6): CXCL1, CXCL2, CXCL3, CXCL5, CXCL6, CXCL8

Column: 41467_2022_33331_MOESM4_ESM.xlsx-SupFig4c-Unnamed_0
Genes (8): IL1A, IL1B, IL6, IRF6, MYD88, RELA, STAT3, TNF
